Paper: PMC3813575
Source: Rummagene, which extracts columns of genes from supplementary tables. Genes are given as human symbols even where the study used another organism, and not in the table's order.

Column: pone.0078868.s006.xlsx-Table_S5-Unnamed_1
Caption: The summary of cisExpression_transSplicing (C3) regulatory network modules. (XLSX)  Click here for additional data file
Genes (113): AHI1 ANXA5 ARL11 ASRGL1 ATP5IF1 ATP5MJ B4GALNT3 BFSP2 BMP8B CCDC32 CCT8 CDHR5 CDYL CFAP91 CHURC1 CIB2 CPNE1 CTSH DPYSL4 EEF1AKMT2 ERAP1 ERAP2 ERV3-1 FAAP20 FANCA FOXO3B FSD1L FUOM GCAT GNA12 GPR15 HABP4 HCAR2 HEATR6 HINT1 HLA-DPA1 HLA-DQA1 HLA-DQB1 HLA-DQB2 KALRN LIAT1 LILRA1 LRMDA LRPAP1 LRRC27 LUC7L3 LYRM4 MED10 MGMT MMUT MRPL43 MTG2 MTRF1L MYO15B NAAA NAPRT NCALD NDUFS5 NMNAT3 NNT NT5C3B NT5E NTN1 NUDT2 OAS1 PEX6 PKHD1L1 PLXNA2 PNRC2 POLD2 PRPF6 PTPRN2 RAG1 RBIS RNGTT RNH1 RPGRIP1 RPS2 RPS6KA2 SCIMP SDF4 SERPINB10 SIRAL2 SPRYD4 ST8SIA5 STMP1 SYNGR1 TAS2R5 TCL1B TFB1M TGM5 THNSL2 TJP2 TLE6 TMEM121 TMEM191C TMEM204 TRIM31 TRIM4 TSNARE1 TTC28 TTC3 TUBB6 TYW1B UROS VASH1 WDR6 WDR81 XRRA1 ZNF266 ZNF562 ZNF793 ZSCAN23

Column: pone.0078868.pdf-5-Unnamed_2
Genes (18): CCDC32 CPNE1 DOCK10 DOCK2 GALNT2 HERC4 IQGAP1 LRBA LRMDA LUC7L3 MMUT NAAA PCM1 PKHD1L1 PLCG2 PNRC2 SEL1L3 SUPV3L1

Column: pone.0078868.s004.xlsx-Table_S3-Unnamed_1
Caption: **Tables S3**  The summary of cisExpression_transExpression (C1) regulatory network modules. (XLSX)  Click here for additional data file
Genes (231): ABCA10 ABHD12 ADRB2 ALS2 AMH AMOT ARHGEF19 ARL16 ASRGL1 ATP5MJ ATP9B B4GALNT3 BBS2 BCL2L10 BFSP2 BMP8B BSG CARS2 CBLN3 CCDC32 CCHCR1 CCT8 CDHR5 CDYL CFAP91 CFD CFLAR CHI3L1 CHI3L2 CHRNE CHURC1 COPE COTL1 CPNE1 CRELD2 CTSW CYTH3 DDX59 DEMA1 DEPDC5 DGKQ DHFR DHRS1 DHX32 DLG2 DNASE1L3 DNM3 DOCK2 DPYSL4 ECHDC3 EEF1AKMT2 ENTPD2 ERAP1 ERAP2 ERV3-1 FAAP20 FAHD1 FAM153A FAM167A FANCA FBXW8 FKBP1A FLCN FLVCR1 FSD1L FUOM GALNT10 GBP3 GCAT GNA12 GPR15 GSTM1 GSTM5 HABP4 HDHD2 HEATR6 HEBP2 HIGD2A HINT1 HLA-DPA1 HLA-DQA1 HLA-DQB1 HLA-DQB2 HLA-DRB1 HSBP1L1 HSD17B12 HSF2BP IQCB1 KALRN KCNAB1 KLK1 LAMA5 LAMC2 LIAT1 LILRA1 LRMDA LRPAP1 LUC7L3 LYRM4 LZIC MAN2B2 MB21D2 MELTF METTL27 MGME1 MGMT MMAB MMUT MRPL43 MTG2 MYO15B MYOM2 MZT2A NAAA NAPRT NCALD NDUFS5 NECAB1 NMNAT3 NNT NPPA NSUN4 NT5C3B NT5E NT5M NTN1 NUDT2 OAS1 ORMDL3 PACSIN2 PARP2 PAX8 PEX6 PKHD1L1 PLD3 PLXNA2 PNRC2 POLD2 POPDC2 PPIL2 PPIL3 PRKCB PRPF6 PRSS50 PSMD13 PSMG4 PTPRN2 RAB31 RAG1 RAMP1 RBIS RBM23 RGS1 RMI2 RNGTT RPL31 RPL9 RPS2 RPS26 RPS6KA2 RPSA SACK1E SAMD10 SAMD12 SAXO2 SBF2 SCIMP SDF4 SERPINB10 SFXN2 SHANK2 SIGLEC16 SIRAL2 SLAMF7 SLC25A30 SLC25A34 SLC25A41 SLC2A9 SLC7A7 SLFN5 SPG7 SSTR2 STOX1 SYNGR1 TFB1M TGM5 THEM4 THNSL2 TIMP2 TJP2 TK2 TLE6 TMEM120A TMEM156 TMEM18 TMEM191C TMEM200A TMEM204 TOP1MT TOP3B TREX1 TRIM31 TRIM4 TRMT10B TSNARE1 TSPAN10 TTC28 TTC3 TTC38 TUBB6 TYW3 UGT2B17 ULK4 UROS VASH1 VSIG10L WDR18 XAF1 XKR9 XRRA1 YBEY ZC2HC1A ZDBF2 ZFYVE19 ZNF257 ZNF266 ZNF391 ZNF562 ZNF793 ZNF879 ZNG1A

Column: pone.0078868.s005.xlsx-Table_S4-Unnamed_1
Caption: The summary of cisSplicing_transExpression (C2) regulatory network modules. (XLSX)  Click here for additional data file
Genes (131): ABCC1 ACTN1 ALCAM ALOX5 ARAP1 ATP2C1 ATP8A1 BAG6 CAST CCDC32 CDC42BPA CDK5RAP2 CFLAR CHURC1 CHURC1-FNTB COPA CPNE1 CRIM1 CTNNAL1 CWC22 CYTIP DDX1 DENND5A DMD DOCK10 DOCK2 DUS3L DYNC1H1 EIF3F EIF4G1 ELP5 EPG5 ERAP2 EXOC2 EXOC4 FANCA FANCI FLNA FLNB FOCAD FRMD4A FRYL FYN GALNT2 GBP4 GNPAT GSDME GSTM1 HERC4 HFE HLA-A HLA-B HLA-C HLA-DPA1 HLA-DPB1 HLA-DQA1 HLA-DQB1 HLA-DRB1 HMGN1 HNRNPM HSPA8 IFI44L IGF2R IPCEF1 IQCB1 IQGAP1 IQGAP3 IRF5 LDHA LGALS3BP LILRB1 LIMS1 LONP1 LRBA LRPPRC MFN1 MRPL43 MTG2 MYCBP2 MYH9 MYO5A NASP NBAS NCALD NCAPD3 NCKAP1L NCOR2 NIPBL NT5E NUP153 NUP205 OAS1 PCM1 PHIP PLCG2 PNPT1 PPP4R3B PRRC2A PRRC2C PSME4 PTK2B PYROXD1 RPL9 RPS12 RPTOR SCAF4 SEL1L3 SIRPA SLC12A7 SLFN5 SORL1 SPTAN1 SPTBN1 SRRM1 SUN2 SUPV3L1 SYNE2 THADA TMEM131L TOPBP1 TOX4 TRERF1 TTC3 USP32 USP9X WASHC2A WDFY4 XRN1 ZMIZ1 ZNF749 ZZEF1

Column: pone.0078868.s007.xlsx-Table_S6-Unnamed_1
Caption: Tables S3-**6**  The summary of cisSplicing_transSplicing (C4) regulatory network modules. (XLSX)  Click here for additional data file
Genes (122): ABCC1 ACTG1 ACTN1 AGRN ALCAM ALOX5 ARAP1 ATP2C1 ATP8A1 BAG6 CACNA1E CCDC32 CDC42BPA CDK5RAP2 CFLAR CHURC1 CNOT2 COPA CPNE1 CRIM1 CTNNAL1 CWC22 CYTIP DDX1 DENND5A DMD DOCK10 DOCK2 DUS3L DYNC1H1 EIF4G1 EPG5 ERAP2 EXOC2 EXOC4 FANCA FANCI FLNB FOCAD FRMD4A FRYL GALNT2 GBP4 GNPAT HERC4 HFE HLA-A HLA-B HLA-C HLA-DPA1 HLA-DPB1 HLA-DQA1 HLA-DQB1 HLA-DRB1 HMSD HSPA8 IFI44L IGF2R INTS3 IPCEF1 IQGAP1 IQGAP3 KDELR2 LDHA LGALS3BP LILRB1 LONP1 LRBA LRPPRC MCM6 MFN1 MYCBP2 MYH9 MYO1G MYO5A NASP NBAS NCALD NCAPD3 NCKAP1L NCOR2 NIPBL NT5E NUP153 NUP205 OAS1 PCM1 PHIP PLCG2 PNPT1 PPP3CA PPP4R3B PRKDC PRRC2A PSME4 PTK2B RBIS RNH1 RPL13 RPS2 RPTOR SCAF4 SEL1L3 SORL1 SPTAN1 SPTBN1 SRRM1 SUN2 SUPV3L1 SYNE2 THADA TOPBP1 TRERF1 TTC3 UBE2L3 USP32 USP9X WASHC2A WDFY4 XRN1 XRRA1 ZZEF1
